Paper: PMC11291327
Source: Rummagene, which extracts columns of genes from supplementary tables. Genes are given as human symbols even where the study used another organism, and not in the table's order.

Column: fgene-15-1425370.nxml-TABLE_1-Gene
Genes (25): FAP, BIN1, ETNPPL, CCNT2, COPS9, HORMAD2, WNT10A, ARPC2, GPR35, DUSP28, AAMP, HSPD1, MPP4, CXCR2, CTDSP1, IFIH1, CNOT11, PIM3, PUS10, PNKD, PASK, TMEM163, SANBR, TNS1, SATB2

Column: Table2.DOCX-0-Gene
Genes (384): NKAPL, ORMDL3, TRIM8, IRF1, PSORS1C2, RHOA, TTLL8, VWA1, CNOT11, WDR41, APEH, WHR1, HLA-G, ZBTB46, VSX1, TRAIP, CATIP, REEP3, KIF21B, ACTR1A, BAG6, IKZF1, PEX13, H2AC12, BICD2, CDYL2, TNXB, HAVCR1, UBAC2, HLA-DOA, FADS1, PPT2, NCKIPSD, PTPN2, CSF2, UBA7, PIM3, CACNA1S, HLA-DRA, CPTP, AAMP, FOXP1, CYTH3, NBPF20, KRT10, IRF6, MXRA8, PSMD3, CXCR2, ZNF771, GSDMB, GPC2, C6orf47, ASXL1, KLHDC8B, RBAK-RBAKDN, PNPLA1, BSN, PNPO, COMMD7, AMIGO3, TMCO4, KRT28, STAT3, HLA-B, PDLIM4, ZKSCAN3, CIART, CEACAM21, FYCO1, PDE8B, INTS11, NELFE, CD28, IL24, ZPBP2, ARPC2, GPX4, BRWD1, FCMR, CABP7, HSPA6, HOXA13, CACNA2D2, DNMT3A, TAP2, HLA-DQA1, MAPK14, HSD17B8, CCZ1, PLA2G2E, TNS4, RANBP10, AMT, SLC68A1, CUL2, H2BC11, DDR1, SLC16A14, PMS2, VARS2, CREM, CELSR3, NUTF2, NKX2-3, SMAD3, PTPRC, MMD2, ACOXL, LIME1, P4HA2, MAPKAPK2, DCTPP1, JAK2, TMEM268, NFATC3, OCM, RTEL1, ATAD3A, RSL1D1, CCHCR1, ZGPAT, MMP10, DUS2, INSL6, ZDHHC17, STMN3, FANCC, MST1, RGS19, H4C8, HSPA1B, TM9SF4, SLC38A10, PSD, MED24, FBXL18, CORO1A, CSRP2, SLC25A15, BRD2, SLC44A4, RBBP8, PRR5, GPX1, CD93, ADRA2B, IMPDH2, PLA2G5, CDCA4, PHC2, LAMTOR4, ADAMTS16, TNFRSF6B, SLC26A6, IL10, MON1A, ZMAT5, KRT222, SERBP1, DDX28, RADIL, LPP, TMC8, ELOVL3, EHMT2, RPP21, RTKN2, GSDMA, LST1, MPP4, CAMKV, KRI1, ATF6B, GPR183, CCNL2, A3GALT2, REL, ARFRP1, NOS3, TRIM31, IRF5, CHFR, IQCN, INAVA, ARHGAP11B, SLC26A3, TSBP1, RORC, RNF39, SLC22A4, SH3BGR, CAMK2A, IDH2, IL17REL, HLA-DMA, WIPI2, BAK1, NOL4L, ATG4D, BRF1, ETV7, ZSCAN12, ATAD3C, ANGPT4, SKIC2, H3-4, TNPO3, RNF216, GBF1, PGAP3, HORMAD2, QRICH1, ZNRF2, KEAP1, FAM194C, MUCL3, TRIM39, H2AC6, DNAJC5, CD300A, TNRC18, TMEM278, TNFSF15, CHN2, ACTB, SEPHS2, PRSS16, FCGR3A, DAG1, MIEN1, IRGM, ASCC2, IL23R, CFB, IHO1, USP4, TRPM1, ACMSD, IL19, NICN1, AIMP2, SAPCD1, CCL11, PARK7, MSL1, TBC1D10B, CLDN8, DYRK3, ZSCAN23, CCL7, KIF3B, CASC3, NFKB2, ANKRD65, INSL4, CSF3, PNKD, RNF123, CRTC3, NEURL1, GMPPB, BTNL2, CD2BP2, FILIP1, SEPTIN1, MS4A5, SYNGR1, TCF19, LSM2, NOTCH4, USP32, PRKAR2A, GPC1, CIMIP7, MRPL20, VARS1, HLA-F, GPR35, ACD, PDZD7, TMEM67, GMEB2, MST1R, OVGP1, GTF2H4, IL2, SLC7A6OS, C1orf141, RCL1, C2, DALRD3, THAP12, OTUD3, RSPH10B, SSU72, LAMB1, GABBR1, CCRL2, SARDH, FCGR2A, PKNOX1, CATSPER3, PSORS1C1, CDHR4, CYP21A2, RPS29, GFOD2, RNASET2, HLA-A, IL12RB2, AGER, MGAT2, DPEP2, RXRB, NARS2, TMEM258, TCTA, RPL3, ITPR3, ITGAL, TRIM15, OPRL1, MSH5, SANBR, CARMIL2, OR11H6, MUC22, ATAD3B, PHYKPL, PUS10, IP6K2, POU5F1, PRKCB, TRIM40, DVL1, WDR6, SMARCE1, IP6K1, IKZF3, LHX6, H2BC12, TMEM163, HMGXB4, GFUS, ERRFI1, USP42, RNF5, BRPF3, C3orf62, SLC2A4RG, DXO, ERBB2, TRIM39-RPP21, CUEDC2, UTP25, TRIM26, SUFU, TCAP, THRA, ELF1, SLC29A4, ZNF347, COL11A2, HELZ2, TMBIM1, PRRT1, POM121L2, RTP3, EMC4, ZNF48, KRT24, PNMT, OR2H2, IFNA5, SLC22A5, CAMSAP2, FADS2, NDUFV2, DLD, HLA-DQB1, PDE4A, BCL7A, RBAK

Column: Table2.DOCX-1-Gene
Genes (321): LRP1, QRICH1, HSPA6, ZPBP2, CELSR3, IL24, SCNN1D, GPSM1, CDHR4, C6orf15, THADA, PNMT, NOTCH1, ZNF365, GPR35, ATP6V1G2, CDKN1A, PTGIR, EHMT2, LTA, ERBB2, OR5B2, HLA-DOB, LRRC3C, C1orf141, EGFL8, NFAT5, TNFRSF6B, WHR1, CD274, CCNL2, INSL4, NCKIPSD, SEC16A, C19orf12, CLIC1, NICN1, CIMIP7, NKX2-3, DUSP16, UTS2, LPP, FANCD2OS, NXPE1, IL12RB2, CFAP74, CUL2, COL7A1, GMEB2, TACC1, MIEN1, PHC2, PMPCA, INPP5E, TCTA, TMEM89, VARS1, CAMK2A, CHP1, HLA-DQB2, CYP4V2, KIF21B, IL2, CACNA1S, MAPKAPK2, CAMKV, SACK1C, RPTN, AQP12A, ZSCAN23, ANKRD65, MRPL20, BTNL2, ATAT1, ZGPAT, GSDMA, EVX1, CXCL5, ERAP1, PUS10, CFDP1, RNF123, YDJC, HLA-DRB1, SLC68A1, DAGLB, NFKBIL1, SATB2, DUSP28, UQCRC1, TMEM52, HSPA1A, AMZ1, SYNGR1, NME8, MAML2, NOTCH4, HLA-DQB1, LAMB1, CXCR2, RTF1, KLF2, ZFP90, BRD7, SSTR2, PGAP3, PSORS1C2, TRAIP, REL, IL23R, ENTR1, VWA7, IL33R, RBM5, KLHDC8B, EPDR1, ERRFI1, KIF5A, MRPS18B, ABHD16B, PEX13, GLI1, CREM, ESPN, RHOA, ZNF512, STAT3, C1orf54, PSORS1C1, CLSTN3, SUFU, TNP2, TNPO3, ACTR1A, TPPP, GATA3, TRIP6, MST1, CALML6, FCGR2A, CLDN4, PNKD, STAT5A, GNA12, IMPDH2, GLCCI1, NADK, ACHE, GPX1, IFNB1, RTEL1, NRM, STRN4, ABHD16A, SFMBT1, NELFE, INHBE, PLEKHB1, PUSL1, UBE2L3, ANKMY1, IL21, NXPE4, BRK1, BRD2, NQO1, DDX39B, PSG8, ARAP2, UBA7, ARPC2, ZNF750, P4HA2, C6orf47, PPP1R10, INAVA, LTK, ZFP36L2, MICB, GPANK1, NCR3LG1, ARFRP1, IP6K2, PPIL4, TNFRSF14, SLC1A5, NUCB2, C1orf35, PRKD2, CAMSAP2, TNXB, AOAH, AUH, PLA2G2E, CEP72, MSH5, ITLN1, PRXL2B, IHO1, SPATA31H1, CDH10, ATF6B, HOXA11, IP6K1, TMCO4, HLA-DQA1, ZBTB46, LPXN, VAMP3, EMC3, GPX6, PRKD3, HLA-E, IKBKE, CORO1A, TMEM170A, MMEL1, PIM3, CFB, ORMDL3, LEMD1, PARK7, LIME1, SANBR, RNPEPL1, PRDM4, ZFP91, BSN, ABCF1, REV3L, EIF6, HLA-B, SLC26A6, A3GALT2, AAMP, AMIGO3, PSMB9, SNAPC4, RBM6, IL17REL, JAK2, TTC34, APEH, GMPPB, TNFSF15, SEMA3F, CEP43, HLA-DOA, PPP1R18, CDSN, DHX16, USP4, NDUFAF7, ABCB5, OR5B12, AMT, INSL6, MED24, TCF19, SLC35F6, FCMR, ACADM, IL10, HLA-DRB5, SLC2A4RG, ITPKA, DNLZ, HLA-DMA, SAPCD1, POU5F1, PWP1, HLA-DQA2, CARD9, NOB1, FAU, REXO2, LSM2, TMBIM1, SERBP1, OTUD3, HSPA1L, CTXN3, TNF, LY6G5C, IRF5, DLD, CCHCR1, OR5B17, NR4A1, SLC26A3, PLCG2, MST1R, LSP1, HES5, GSDMB, GNAT1, RAC1, MTMR3, ABHD11, MON1A, TRIM8, C3orf62, DAG1, RGS14, RPRD2, GPBAR1, FOXF1, GNB1, NFKB1, NCR3, BACH2, SLC9A4, CAVIN1, MAPK3, ITGAL, LST1, STMN3, SLC12A9, GRID2IP, C6orf136, TAP2

Column: Table2.DOCX-2-Gene
Genes (103): CYP26B1, STMN3, CCR1, NELFE, IRF5, CLN3, TRIM10, SLC26A6, EDN3, SGF29, HLA-F, LIME1, PM20D1, ARFRP1, GSDMB, APEH, ACD, NBPF8, HLA-DQA2, PARK7, GPR25, MRPL20, CEP43, RTEL1, GMEB2, MED24, TMEM163, C19orf47, CXCR1, PDE8B, SLC12A4, SLC44A4, UPK3BL1, SYNGR1, LST1, CNNM2, KATNBL1, ASCC1, TRAF3IP3, CDKN2D, TMEM120A, MOG, TNFSF15, PARD6A, RDX, BCL7A, FCGR2B, ORMDL3, IP6K2, HLA-DQB2, UBA7, H2BC12, PNKD, PPP5C, OPRL1, HLA-DRB1, SMARCE1, RAVER1, CCRL2, KRI1, CISD1, CRIP2, MAPK3, CCR3, CCR9, HLA-DQA1, CASC3, HLA-DQB1, WIPI2, ABO, AGER, SLC41A1, CTRL, ATG4D, CHKB, MST1, VARS2, CPTP, MSH5, PIM3, CXCR2, POLR1F, SSU72, H4C8, PGAP3, DUSP28, MPI, NPIPB13, LCAT, POLR2J3, ARL17B, TAS1R3, IQCN, CALCOCO2, IKZF3, TAP2, ETS2, SLC68A1, QRICH1, PNMT, DLD, NXT1, DAG1

Column: Table2.DOCX-3-Gene
Genes (5): DUSP28, TMEM163, PIM3, PNKD, CXCR2

Column: Table2.DOCX-4-Gene
Genes (22): GPN1, BPIFC, SANBR, TNS1, AAMP, PIM3, GCKR, PEX13, FAM161A, CTDSP1, PNKD, HSPD1, WNT10A, PUS10, SATB2, FOSL2, CXCR2, SLC4A1AP, CXCR1, COPS9, ARPC2, ING5

Column: Table2.DOCX-5-Gene
Genes (133): SEC16A, DAG1, RTEL1, GALC, ARFRP1, AGER, PBX2, UBA7, PNKD, KDELR2, PRXL2B, SLC68A1, CASC3, ZMAT5, NPIPB7, PGAP3, BRK1, CXCR2, HLA-F, HLA-DQA1, IRF6, KIR2DL1, MUSTN1, TSPO, HLA-DQB2, MST1R, SUFU, RNF5, GLDC, TTC34, STMN3, PNMT, FIS1, NCR3, ENTR1, AK3, WNT11, PARK7, SLC25A11, AFF3, STAC3, ACADM, NFIL3, PIM3, UQCR10, CLN3, MST1, DXO, CALHM6, IRGM, GDPD3, DYNLT5, IRF5, HLA-DRB5, AAGAB, TNFSF15, HLA-DOB, TAB2, MRPL20, RPRD2, TXN, SLC35F3, CDCA4, NME8, ZFP90, HLA-DQA2, KIR3DL1, INPP5E, GNA12, DAGLB, ACADS, RBM6, GMEB2, ARPC2, NFE2L3, LIME1, TMEM89, HLA-DQB1, IKZF3, ETS2, MMP24OS, BRD7, CARHSP1, NUCB2, APEH, DLD, OS9, ADCY7, ABHD11, SLC26A6, TLR3, DDAH2, UBE2L3, ITLN1, ITPKA, MSH5, RAVER1, RWDD1, GPR25, PRDM4, CXCR1, RTF1, CXCL5, ORMDL3, CEP43, HLA-DOA, IL24, CYP19A1, GSDMB, TAP2, INCA1, LMAN2, NNMT, CARD9, ATP6V1G2, NFAT5, PRKCB, MICB, SLC22A4, FANCD2, HSPA1B, ITIH4, CFDP1, SLC22A5, NFKB1, NFATC1, LST1, HLA-DRB1, MMEL1, C4A, BATF3, NPIPB6, DDX39B

Column: Table2.DOCX-6-Gene
Genes (5): CXCR2, PIM3, CXCR1, ARPC2, PNKD

Column: Table2.DOCX-8-Gene
Genes (11): OCM, DLD, HLA-DRB1, GPR25, TNFSF15, TAP2, DAG1, IRF5, PIM3, SPATA6L, MICB

Column: Table2.DOCX-9-Gene
Genes (11): PIM3, SLC26A6, TNFSF15, LST1, CARD9, TAP2, RUMY1, QRICH1, GPR25, GNA12, DLD
